Paper: PMC8985795
Source: Rummagene, which extracts columns of genes from supplementary tables. Genes are given as human symbols even where the study used another organism, and not in the table's order.

Column: pby010.nxml--High-penetrance_genes
Caption: A comprehensive literature search was performed to include articles published between **1**  List of genes, with high and moderate penetrance, used in the search terms in association with breast and ovarian cancer as well as Lynch syndromeMLH1MSH2MSH6PMS2EPCAM
Genes (7): BRCA1 BRCA2 CDH1 PALB2 PTEN STK11 TP53

Column: pby010.nxml--Moderate-penetrance_genes
Genes (6): ATM BARD1 CHEK2 NBN RAD51C RAD51D

Column: pby010.nxml--Lynch_syndrome_genes
Genes (5): EPCAM MLH1 MSH2 MSH6 PMS2
